Paper: PMC9889119
Gene lists read by software from the paper's tables and supplementary files (Rummagene). Names were converted to human gene symbols, whatever the organism studied; row order is not kept.

Column: main.nxml--Genes
Caption: When the normalized SHAP values in **Table 2**  Importance of risk factors (genes) for COVID-19IFI27LGR6FAM83AGLTPD2DCUN1D3PCSK5SCG83A1VSIG1METRNL
Genes (8): DCUN1D3, GLTPD2, IFI27, LGR6, METRNL, PCSK5, SACK1A, VSIG1

Column: mmc1.docx-0-Genes; mmc1.docx-3-Genes
Caption: Multimedia component 1
Genes (29): ALOX15B, AZGP1, BACH2, CD163L1, CR2, DCUN1D3, DUSP6, ERVMER34-1, GLTPD2, IFI27, ITGB1BP2, LDLRAD3, LGR6, LMO3, METRNL, PCDHB9, PCSK5, PDGFRB, RASL11A, RTN2, SACK1A, SCGB3A1, SIX5, STK32A, TBCE, TNS3, TPSB2, TPT1, VSIG1
